Paper: PMC11388192
Gene lists read by software from the paper's tables and supplementary files (Rummagene). Names were converted to human gene symbols, whatever the organism studied; row order is not kept.

Column: main.nxml-Table_4-Genes
Genes (6): IL17A, IL2, IL10, IL1B, IL18, IL6
